Paper: PMC11055676
Source: Rummagene, which extracts columns of genes from supplementary tables. Genes are given as human symbols even where the study used another organism, and not in the table's order.

Column: v319.xml-Table_1-Cytokine
Genes (5): IFNG, IL13, IL17A, IL4, IL5
